Paper: PMC11889353
Source: Rummagene, which extracts columns of genes from supplementary tables. Genes are given as human symbols even where the study used another organism, and not in the table's order.

Column: mmc1.pdf-0-CDK13
Genes (38): CERS4 CROCC DNMT1 DOCK6 DOCK7 EEPD1 ELK3 EPB41L3 ESF1 ESYT2 FKBP15 GIT2 GORASP2 HERC1 IGF2R JUP KRI1 LMO7 LSP1 LTBP2 MACF1 MAP4 MAP7D1 MLPH MSH6 MYEF2 MYLK NADK NBEAL2 NES NKTR NOC2L NOL9 NUMA1 NUP153 PARP4 PCNT SACK1E
